Paper: PMC10891151
Source: Rummagene, which extracts columns of genes from supplementary tables. Genes are given as human symbols even where the study used another organism, and not in the table's order.

Column: 41598_2024_54356_MOESM1_ESM.xlsx-TEL_qPCR-gene
Genes (5): ARRB2 GAP43 NIPA1 NIPA2 ROBO1
